Paper: PMC11239375
Gene lists read by software from the paper's tables and supplementary files (Rummagene). Names were converted to human gene symbols, whatever the organism studied; row order is not kept.

Column: Table_1.docx-0-Symbol
Genes (50): CD86 CTLA4 TNF TNFRSF1B RELT LTB EDA2R TNFRSF13B TNFRSF10D TNFRSF9 CD274 TNFRSF10A TNFRSF12A CD276 PDCD1 TNFRSF14 NGFR TNFRSF19 CD40 TNFSF8 FASLG TMIGD2 EDAR TNFRSF11B ICOSLG CD40LG TNFRSF1A TNFRSF25 FAS TNFRSF13C PDCD1LG2 CD28 TNFRSF10C TNFRSF21 CD70 CD80 LTBR HHLA2 TNFRSF4 CD27 ICOS TNFRSF10B TNFRSF18 VTCN1 LTA EDA TNFRSF8 TNFRSF17 TNFRSF11A TNFRSF6B

Column: Table_2.docx-0-TCGA
Genes (27): CD70 CD86 TNFSF11 FASLG ICOSLG TNFRSF1B TNFRSF17 TNFSF8 FAS TNFRSF19 TNFSF18 TNFRSF14 TNFRSF18 PDCD1 TNFRSF11A TNFRSF4 TNFRSF8 TNFRSF9 TNFRSF10B CD40 RELT TNFRSF12A TNFSF10 EDA PDCD1LG2 VTCN1 CD276

Column: Table_2.docx-0-TCGA_1
Genes (26): LTB PDCD1LG2 TNFSF8 TNFRSF13B TNFRSF17 PDCD1 CD40LG TNFRSF1B TNFSF14 ICOS TNFRSF8 CD27 CD86 CD40 CD274 TMIGD2 TNFSF13B CD80 CTLA4 TNFRSF14 TNFRSF4 LTA CD28 CD70 FASLG TNFRSF9

Column: Table_2.docx-0-GSE76250
Genes (11): CD86 TNFSF8 TNFRSF1B LTB CD40LG TNFSF18 TNFSF10 TNFRSF13C TNFRSF17 TNFSF4 CTLA4

Column: Table_2.docx-0-GSE76250_1
Genes (46): CD86 TNFRSF18 TNFRSF13B VTCN1 TNFRSF8 ICOS CD80 LTA PDCD1 TNFRSF14 TNFRSF13C TNFSF13 TNF LTBR TNFSF8 CD40LG TNFRSF11A LTB TNFSF10 TNFRSF12A TNFRSF10A TNFSF13B TNFRSF10D TNFRSF1B TNFSF18 CD274 TNFSF15 FAS TNFRSF17 PDCD1LG2 CD40 TNFSF4 TNFRSF9 TNFSF14 TNFRSF4 CD276 CD27 TMIGD2 FASLG TNFRSF10B RELT CD70 CD28 CTLA4 ICOSLG TNFRSF21
